Paper: PMC9854655
Gene lists read by software from the paper's tables and supplementary files (Rummagene). Names were converted to human gene symbols, whatever the organism studied; row order is not kept.

Column: antioxidants-12-00011.nxml--Gene
Caption: 3-phosphate dehydrogenase (GAPDH). The sequences of primer used in this study are listed in **Table 1**  List of primersIL-8IL-6MCP-3MMP-1aMMP-3COL1A1GAPDH
Genes (5): GAPDH MMP3 COL1A1 CCL7 IL6
